Paper: PMC12589919
Source: Rummagene, which extracts columns of genes from supplementary tables. Genes are given as human symbols even where the study used another organism, and not in the table's order.

Column: Table_1.DOCX-0-name
Genes (37): HIF1A IFNG MAPK8 CXCL8 CAV1 MAPK1 IL10 PTGS2 TP53 STAT1 GSK3B NOS3 ICAM1 MAPK14 CASP3 SPP1 MYC VEGFA EGFR CCND1 IL1B IL2 TNF CASP9 AKT1 CASP8 BCL2L1 ERBB2 MMP9 MMP2 IL6 KDR PPARG VCAM1 TGFB1 AR CDKN2A
